Source: Rummagene, which extracts columns of genes from supplementary tables. Genes are given as human symbols even where the study used another organism, and not in the table's order.

Genes (141): TXN RPS25 TLE5 EZR BCAP31 RPA2 YWHAH PSMB4 TMSB10 DDT PFDN5 MAZ ACTG1 CSTB PFN1 RPL10A XBP1 UBC PABPC1 RPL14 SRP14 NFKBIA CD81 RPL38 CASC3 FKBP1A MDH1 ACTB EIF3F HSP90AB1 ARF4 PSMB2 HNRNPK RPS24 ZNF91 PTDSS1 CANX POLR2L RPL35 CALM2 FUS CSNK2B CFL1 CLTA LDHA RPL32 B2M RPS14 RPL13 RPLP1 CYB5R3 USP11 SSR2 NACA VPS72 RPS5 COX8A RPL8 RPS10 SNRPD2 PTMA GDI2 RPL17 RPL27 APLP2 YWHAZ JUND RPL13A SEC61B ATP5F1A COX7A2 RPS15 TMBIM6 COX6A1 ARF3 RPL3 FTH1 RPS2 EIF1 LASP1 COMT ENO1 BUD31 PSMD8 SLC25A3 ALDOA ERH MLF2 NEDD8 NUCLEOLIN RPS18 MYH9 ARAF CTNNB1 COX7C DAZAP2 KARS1 ATP5MC3 RPL29 PHB2 EIF4A2 TUBB2A SOD1 PIM1 H3-3A LAMP1 RPS16 NONO NDUFV2 MSN EIF4G2 RHOA YWHAB RACK1 RPL11 ARPC2 ATF4 IFITM1 YWHAQ RPS27A GAPDH PRDX1 RPS9 LDHB RPS19 PGK1 BECN1 RPL18 RPL19 UBA1 RBPMS UQCRH RPS11 AGPAT1 ATP5MC1 EIF3C RPL34 ILK ANXA2 GPX4 ARHGAP1
Column: pone.0199471.s001.xlsx-HKG_143-HKG
Caption: reference HKGs served as a reference to evaluate the reliability of the SCT analysis (**S1 Table**)  This Excel file lists all expressed genes (including CE, IE and 143 HKGs), their expression levels (in FPKM) in all four single cell transcriptome libraries, their averages, standard deviations and coefficient of variations (CVs).(XLSX)  Click here for additional data file

Paper: PMC6007910
